Paper: PMC11494080
Gene lists read by software from the paper's tables and supplementary files (Rummagene). Names were converted to human gene symbols, whatever the organism studied; row order is not kept.

Column: 41598_2024_Article_75924.nxml-Table_3-Cytokines
Genes (21): ADAMTS13, BDNF, CD274, CSF1, CXCL10, ERBB2, FCER2, FLT3LG, GDF15, HGF, IL3, LBP, LGALS9, MPO, PROS1, PTX3, S100A12, SERPINA4, TIMP1, TNFSF10, VCAM1

Column: 41598_2024_75924_MOESM2_ESM.pdf-0-Cytokine
Genes (29): ADAMTS13, ANGPT2, ANGPTL3, AOC3, CCL18, CD274, CSF1, CXCL10, CXCL11, ERBB3, FLT3LG, GDF15, IGFBP2, IL36B, KIT, KLK6, LBP, LGALS9, MB, MUC1, PF4, PROS1, PTX3, RETN, S100A12, SERPINA4, SFTPD, TNF, VCAM1

Column: 41598_2024_75924_MOESM2_ESM.pdf-0-Cytokine_1
Genes (28): ANGPT1, B2M, C5, CCL23, CCL24, CCL26, CXCL6, CXCL8, DPP4, ERBB2, FAP, GPNMB, ICAM1, IL18, IL1RN, IL25, IL6R, MCAM, MIF, MMP8, MMP9, PLAU, PLAUR, SDC1, TIMP1, TNFRSF17, TNFSF10, TREM1

Column: 41598_2024_75924_MOESM2_ESM.pdf-0-Cytokine_2
Genes (19): BDNF, BMP10, CCL22, CD163, CNTN1, COL1A1, ENPP2, FASLG, FCER2, GH1, HGF, IL13, IL3, IL7, MADCAM1, MBL2, MPO, TNFRSF10B, WFDC2

Column: 41598_2024_75924_MOESM2_ESM.pdf-1-Cytokine
Genes (28): ADAMTS13, AOC3, BDNF, BMP10, CD274, CSF1, CXCL10, ERBB2, FASLG, FCER2, FLT3LG, GDF15, HGF, IL25, IL3, IL36B, IL6R, LBP, LGALS9, MPO, PROS1, PTX3, RETN, S100A12, SERPINA4, TIMP1, TNFSF10, VCAM1

Column: 41598_2024_75924_MOESM2_ESM.pdf-1-Cytokine_1
Genes (29): ANGPT1, ANGPT2, ANGPTL3, B2M, CCL18, CCL24, CCL26, CD163, CNTN1, CXCL11, ENPP2, ERBB3, IGFBP2, IL13, IL18, IL1RN, IL7, KIT, KLK6, MADCAM1, MB, MBL2, MCAM, MIF, MMP8, MUC1, PF4, TNF, WFDC2

Column: 41598_2024_75924_MOESM2_ESM.pdf-1-Cytokine_2
Genes (19): C5, CCL22, CCL23, COL1A1, CXCL6, CXCL8, DPP4, FAP, GH1, GPNMB, ICAM1, MMP9, PLAU, PLAUR, SDC1, SFTPD, TNFRSF10B, TNFRSF17, TREM1
